Source: Rummagene, which extracts columns of genes from supplementary tables. Genes are given as human symbols even where the study used another organism, and not in the table's order.

Genes (8): IL10, IL15, IL17A, IL2, IL4, IL5, IL6, IL7
Column: fimmu-15-1401214.nxml-Table_2-Cytokine

Paper: PMC11116647
